Paper: PMC12548281 (part 2 of 3)
Gene lists read by software from the paper's tables and supplementary files (Rummagene). Names were converted to human gene symbols, whatever the organism studied; row order is not kept.

Column: 13059_2025_3829_MOESM2_ESM.xlsx-Table_S4-gene
Genes (1950): AAK1, AARS1, ABCA1, ABCA3, ABCC1, ABCC10, ABCC2, ABCC3, ABCC5, ABCD3, ABCF1, ABHD3, ABL1, ABL2, ABLIM1, ABTB3, ACACA, ACACB, ACAD8, ACAP2, ACAT2, ACBD3, ACIN1, ACLY, ACOT8, ACOT9, ACSM5, ACSS1, ACSS2, ACTA2, ACTB, ACTN1, ACTN4, ACTR10, ACTR2, ACVR2B, ADAM10, ADAR, ADCY3, ADGRE5, ADGRG6, ADH5, ADIPOR2, ADNP, ADRM1, AEBP2, AFDN, AFF1, AFG2A, AFTPH, AGAP3, AGFG1, AGGF1, AGK, AGPAT5, AGPS, AGRN, AGTPBP1, AIG1, AIMP1, AIMP2, AJUBA, AKAP10, AKAP13, AKR1A1, ALDH18A1, ALDH1A1, ALDH3A1, ALDH4A1, ALG13, ALG9, ALKBH1, ALKBH3, ALKBH5, ALYREF, AMBRA1, AMMECR1, AMOTL1, AMZ2, ANAPC1, ANK3, ANKEF1, ANKH, ANKLE2, ANKRA2, ANKRD11, ANKRD17, ANKS6, ANLN, ANO10, ANP32A, ANP32B, ANXA2, ANXA4, AOPEP, AP1G1, AP1M2, AP1S1, AP2A1, AP2A2, AP2B1, AP3D1, APAF1, APBA2, APEX1, APP, APPBP2, APRT, AQP11, AQR, ARF3, ARFGEF1, ARFIP1, ARHGAP10, ARHGAP26, ARHGAP27, ARHGAP5, ARHGEF1, ARHGEF10, ARHGEF11, ARHGEF28, ARHGEF3, ARHGEF40, ARID1B, ARID2, ARIH1, ARIH2, ARMC1, ARNT, ARPC2, ARSD, ARSL, ASAH1, ASAP2, ASB9, ASCC2, ASCC3, ASH1L, ASMTL, ASPH, ASS1, ASTN2, ASXL1, ASXL2, ATAD2, ATAD3A, ATAT1, ATF3, ATF5, ATF6, ATF7, ATG10, ATG13, ATG16L1, ATG3, ATG7, ATIC, ATL1, ATP1A1, ATP2A2, ATP2C1, ATP5F1A, ATP6V1A, ATP6V1D, ATP9B, ATPAF2, ATRN, ATRX, ATXN10, ATXN7L1, AZIN1, B3GLCT, B4GALT1, B4GALT5, B4GALT6, BABAM2, BACH2, BAG1, BAIAP2, BAIAP2L1, BAZ1B, BAZ2A, BBIP1, BBS2, BBS7, BCAR1, BCAS1, BCAS2, BCAS3, BCAT2, BCCIP, BCL7A, BCO1, BCO2, BCS1L, BDH2, BDKRB2, BDP1, BFAR, BICC1, BIRC2, BIRC6, BLM, BLOC1S6, BLVRA, BLVRB, BMPR1A, BMPR2, BNIP3L, BOD1L1, BORA, BPGM, BRAP, BRD3, BRD4, BTAF1, BTBD10, BTBD2, BTBD7, BTF3, BTG3, BTRC, BUD31, C19orf33, C1orf159, C2CD3, C5orf34, C6orf132, C9orf85, CAAP1, CABYR, CACNA1A, CACNA2D1, CACNB4, CACYBP, CADM1, CADM2, CALCOCO2, CALM2, CALM3, CAMK1D, CAMK2G, CAMSAP1, CAMSAP3, CAND1, CANX, CAP1, CAP2, CAPRIN1, CAPZA1, CAPZA2, CAPZB, CARHSP1, CAVIN1, CBFB, CBX3, CBX5, CCBE1, CCDC134, CCDC163, CCDC50, CCDC6, CCDC88C, CCDC9, CCNB1, CCND1, CCNF, CCNK, CCSER2, CCT2, CCT4, CCT5, CCT6A, CCT8, CD44, CD82, CD99, CDC23, CDC25C, CDC40, CDC42SE2, CDC45, CDC5L, CDC7, CDCA2, CDH1, CDH3, CDK11B, CDK12, CDK13, CDK7, CDR2L, CDS2, CEACAM1, CELF1, CELSR1, CEMIP2, CENPK, CENPQ, CEP120, CEP131, CEP164, CEP170, CEP250, CEP76, CEP89, CEP97, CEPT1, CERK, CERS4, CFH, CFLAR, CGGBP1, CHAC2, CHAMP1, CHCHD3, CHD2, CHMP4A, CHRFAM7A, CHSY1, CLASP2, CLEC16A, CLGN, CLIC4, CLNS1A, CLPB, CLPP, CLSPN, CLSTN1, CLSTN3, CLTC, CLTCL1, CMAS, CMTM8, CMTR1, CNDP2, CNGB1, CNN2, CNNM1, CNNM2, CNP, CNTNAP2, COBLL1, COG2, COG3, COG4, COMMD1, COP1, COPA, COPB1, COPG2, COPS2, COQ4, CORO1B, CORO1C, COX10, COX11, COX14, COX5B, COX6B1, COX7B, CPE, CPEB1, CPM, CPN1, CPNE8, CPQ, CPSF2, CPSF4, CPT1A, CRAT, CRBN, CREB5, CREBBP, CRIM1, CRNKL1, CROT, CRTAP, CRTC1, CRTC3, CRYZ, CSDE1, CSGALNACT2, CSNK2A1, CSTB, CSTF3, CTBP2, CTCF, CTDSPL, CTNNAL1, CTNNB1, CTPS2, CTR9, CTSL, CTTN, CUEDC1, CUEDC2, CUL1, CUL2, CUL3, CUL4A, CUTC, CUX1, CWF19L1, CYC1, CYCS, CYFIP1, CYFIP2, CYP20A1, CYRIB, CZIB, DAD1, DAG1, DAPK1, DARS2, DCDC2, DCP1B, DCUN1D1, DCUN1D4, DDA1, DDB2, DDX1, DDX10, DDX17, DDX18, DDX31, DDX3X, DDX56, DEK, DELE1, DENND5A, DGKG, DHRSX, DHX16, DHX30, DHX34, DHX38, DHX57, DIDO1, DIO2, DIS3, DIS3L, DISP1, DLC1, DLG1, DMTN, DMXL1, DNAAF9, DNAJA1, DNAJA3, DNAJB6, DNAJC1, DNAJC13, DNAJC3, DNER, DNM1, DNM1L, DNM2, DNMBP, DNMT1, DOCK5, DOCK6, DOCK7, DOCK9, DOP1B, DPH5, DPM1, DPP3, DPP6, DPP9, DPY19L3, DPY19L4, DPY30, DPYSL2, DRAM1, DRAP1, DRC3, DROSHA, DSCC1, DSG2, DSN1, DTX4, DUS1L, DUS2, DYNC1H1, DYNC1I2, DYNC1LI2, DYRK1A, EAPP, ECE1, ECHDC3, ECPAS, EDARADD, EDC3, EDF1, EEA1, EED, EEF1G, EEF2, EEF2K, EEFSEC, EFCAB10, EGFR, EGLN3, EHBP1, EHD3, EHHADH, EIF2A, EIF2AK1, EIF2B3, EIF2B5, EIF2S1, EIF2S3, EIF3A, EIF3E, EIF3G, EIF3H, EIF3I, EIF3L, EIF3M, EIF4A2, EIF4A3, EIF4B, EIF4E2, EIF4G1, EIF4G2, EIF4G3, EIF5B, EIPR1, ELAC2, ELF2, ELOVL2, ELOVL5, ELOVL6, ELOVL7, ELP1, ELP4, ELP5, ELP6, EML1, EML4, ENAH, ENO1, ENTPD6, EP300, EP400, EPB41L2, EPC1, EPHX1, EPHX2, EPN1, ERCC3, ERCC6L2, ERGIC1, ERGIC3, ERLEC1, ERLIN1, ERMP1, ESCO2, ESPN, ESR1, ETAA1, ETNK1, ETS2, ETV5, ETV6, EVI5, EWSR1, EXOC6, EXT2, EZR, FADS2, FAF2, FAM13B, FAM168A, FAM204A, FAM222A, FAM222B, FAM229B, FAM76A, FAM81A, FANCA, FANCI, FARP1, FASTKD2, FAU, FAXDC2, FBL, FBXO11, FBXO34, FCF1, FCHO2, FDFT1, FDPS, FDX2, FERMT1, FERRY3, FGD1, FGD6, FGF2, FGGY, FHL2, FKBP3, FKBP4, FKBP8, FLCN, FLNA, FLNB, FMNL2, FNBP1, FNDC3B, FNIP2, FOCAD, FOSL2, FOXK1, FOXN3, FOXO1, FOXP1, FRA10AC1, FRMD4A, FRY, FSAF1, FSD2, FTH1, FTSJ3, FYB1, G6PD, GABBR2, GALNT1, GALNT2, GANC, GAPDH, GAS2L1, GATAD2A, GCLC, GDI2, GFM1, GGA2, GGACT, GGCX, GGNBP2, GLA, GLB1, GLI1, GLIS3, GLOD4, GLS, GLT8D1, GLYR1, GMCL1, GMDS, GMPS, GNA11, GNA12, GNAI3, GNG12, GNL2, GNL3L, GNPNAT1, GNPTAB, GNS, GOLGA1, GOLGA3, GOLGA4, GOLGA5, GOLGB1, GOLM1, GOLM2, GOT1, GPATCH8, GPBP1, GPHN, GPI, GPS2, GRAMD1A, GRHPR, GRK3, GRK5, GRSF1, GSDME, GSK3B, GSKIP, GSN, GSPT1, GSR, GSS, GSTCD, GTF2A1, GTF2F1, GTF2F2, GTF2H3, GTF2IRD1, GTF3A, GTF3C1, GTF3C2, GTSE1, HADH, HADHB, HAP1, HARS1, HAUS4, HAUS6, HAX1, HCFC1, HDAC9, HDGFL3, HDLBP, HEATR5A, HECTD1, HECTD4, HERC2, HERC4, HERC6, HEXB, HIBADH, HIP1, HIPK2, HIVEP1, HJURP, HK1, HKDC1, HM13, HMBS, HMGB2, HNRNPC, HNRNPD, HNRNPH1, HNRNPK, HNRNPLL, HNRNPU, HNRNPUL1, HOMER1, HOOK3, HP1BP3, HPF1, HPS1, HPS3, HS1BP3, HSD17B10, HSD17B12, HSD17B4, HSF1, HSP90AA1, HSP90AB1, HSP90B1, HSPA12A, HSPA14, HSPA4, HSPA4L, HSPA9, HSPB1, HSPD1, HSPG2, HSPH1, HTT, IARS2, ICA1L, ID2, IDH1, IDH3B, IFNGR2, IFT140, IFT22, IFT56, IGF2BP1, IGF2R, IGFBP4, IGSF3, IK, IL18, ILK, IMMT, IMPDH2, INA, INPP5B, INTS13, INTS4, INTS6, IP6K1, IP6K2, IPO5, IPO7, IPO9, IQGAP1, IQGAP2, IQSEC1, IRAK2, IREB2, IRS1, ITCH, ITGA6, ITGAE, ITGB1BP1, ITGB4, ITGB5, ITM2B, ITPKA, ITPKC, IVD, JADE3, JAG1, JAK1, KANK1, KANK2, KANK3, KARS1, KAT2A, KAT6A, KAT6B, KAT7, KAT8, KATNAL1, KBTBD2, KCMF1, KCNAB2, KCNJ8, KCNMB4, KCTD1, KDM3B, KDM4A, KDM4B, KDM5A, KDM5B, KDM5C, KGD4, KHDC4, KIAA0232, KIAA0586, KIAA1217, KIF13A, KIF15, KIF17, KIF1B, KIF20B, KIF23, KIF2A, KIF2C, KIF3B, KIF5B, KIFC1, KIFC3, KLHL18, KLHL20, KLHL24, KMT2A, KMT2B, KMT2D, KMT5B, KPNA6, KRABD4, KRT7, KRT81, KSR2, KYNU, LACTB, LACTB2, LAMB1, LAMC1, LAMTOR4, LARP1, LARS1, LAS1L, LBH, LCLAT1, LDHB, LEO1, LETM1, LGMN, LHFPL2, LIMA1, LIMK2, LIMS1, LMNA, LMO4, LMO7, LMTK3, LNPEP, LPCAT1, LPGAT1, LPP, LRP1, LRP5, LRPPRC, LRRC1, LRRC28, LRRC59, LRRFIP1, LRRFIP2, LRRK2, LRSAM1, LSM12, LSM7, LTA4H, LTBP1, LTBR, LYN, LYPLA1, LYRM9, LZIC, M6PR, MACF1, MACROH2A1, MACROH2A2, MADD, MAGED1, MAN2A1, MAN2B1, MANBA, MAP1LC3B2, MAP2K6, MAP3K7, MAP4, MAP4K4, MAP7, MAP7D3, MAPK6, MAPKAPK3, MAPT, MARCHF2, MARCHF7, MARK3, MARK4, MASTL, MAT2B, MATR3, MBNL2, MCCC2, MCM7, MCM8, MCM9, MDFIC, MDGA2, MDH1, MECP2, MED13, METTL13, METTL14, METTL17, METTL5, METTL8, METTL9, MFAP3L, MFHAS1, MGAT1, MGAT5, MGMT, MICAL2, MICALL2, MID1, MIDEAS, MIGA1, MINDY2, MIPEP, MITD1, MKLN1, MLKL, MON2, MORC3, MORC4, MOSMO, MPDZ, MPI, MPRIP, MPZL1, MR1, MRNIP, MRPL12, MRPL14, MRPL39, MRPL45, MRPS23, MRPS26, MRPS31, MRPS35, MRPS9, MRTFA, MRTFB, MSH2, MST1R, MTA2, MTARC2, MTDH, MTFMT, MTHFD1, MTHFD1L, MTIF3, MTMR3, MTO1, MTOR, MTPAP, MTREX, MTRFR, MTUS1, MXI1, MYBL1, MYBL2, MYCBP2, MYL11, MYO10, MYO1E, MYO5B, MYO9A, MYO9B, MYOF, MZF1, N4BP1, NAA25, NAA30, NAA38, NACC2, NADSYN1, NAMPT, NANS, NAP1L1, NASP, NAV2, NBDY, NBPF1, NBR1, NCALD, NCAM1, NCAPH, NCBP1, NCKAP1, NCOA1, NCOA3, NCOA5, NCOA7, NCOR1, NCOR2, NDE1, NDUFA1, NDUFA10, NDUFA11, NDUFA6, NDUFB1, NDUFB2, NDUFB6, NDUFB7, NDUFB8, NDUFB9, NEDD4L, NEIL3, NELFA, NELFCD, NEMF, NEO1, NF1, NF2, NFAT5, NFATC3, NFKB1, NFKBIZ, NIBAN2, NIF3L1, NIFK, NKAIN3, NLK, NLRP2, NME7, NMNAT1, NMT1, NOAZFP, NOC2L, NOL11, NOL3, NOL4L, NOL7, NOL9, NONO, NOP14, NOP58, NOTCH2, NPAS1, NPAS2, NPAS3, NPEPPS, NPIPA5, NPM1, NPTN, NQO1, NRCAM, NREP, NRF1, NRIP1, NRP2, NRSN2, NSD1, NSD3, NSMAF, NSMCE2, NT5C2, NT5DC1, NT5E, NTN4, NTPCR, NUB1, NUBP1, NUCB2, NUCLEOLIN, NUDC, NUDCD1, NUDCD3, NUDT1, NUDT2, NUDT21, NUMB, NUP107, NUP133, NUP153, NUP160, NUP205, NUP214, NUP85, NUP88, NUP93, NUP98, NUSAP1, OAS3, OBSL1, ODC1, OFD1, OGDH, OGFOD1, OGFRL1, OGG1, OPA1, ORC3, OS9, OSGIN2, OSTF1, OTUD7B, OXSR1, P3H1, P4HA2, P4HB, P4HTM, PAAF1, PACS1, PACS2, PACSIN2, PAFAH1B1, PAK2, PALLD, PAN3, PAPOLA, PAPPA, PAPSS1, PAPSS2, PARD3, PARK7, PARN, PARP14, PARP16, PARP2, PARP9, PARVA, PATJ, PATL1, PAXIP1, PBK, PCBD2, PCCB, PCDH9, PCED1B, PCF11, PCGF3, PCGF5, PCIF1, PCMT1, PCMTD1, PCNA, PCNP, PCNX2, PDCD5, PDE4B, PDE4D, PDE7B, PDGFRL, PDHA1, PDIA3, PDIA4, PDIA6, PDS5A, PDZD8, PEX11A, PEX6, PFDN5, PFDN6, PFKL, PFKM, PFKP, PGAM5, PGAP1, PGD, PGGT1B, PGM1, PGM2L1, PHACTR2, PHAX, PHF20, PHF21A, PHF8, PHIP, PHKA1, PHKA2, PHLDB2, PHLDB3, PHLPP1, PHTF1, PHTF2, PIAS1, PICALM, PIGF, PIGK, PIGN, PIK3CA, PIK3CD, PIK3R1, PIK3R4, PIP4K2A, PITRM1, PKM, PKN2, PKP2, PLA2G4A, PLCE1, PLCG2, PLD1, PLEC, PLEKHA6, PLEKHA7, PLEKHG5, PLEKHM2, PLOD1, PLS3, PLXNB2, PML, PMPCB, PNKD, PNPT1, POGZ, POLA2, POLDIP2, POLE2, POLE4, POLG, POLG2, POLH, POLK, POLQ, POLR1A, POLR1B, POLR2B, POLR2C, POLR2I, POM121C, PON2, POP1, POR, POTEI, POU2F2, PPA1, PPA2, PPARA, PPFIBP1, PPIB, PPID, PPIL2, PPIL4, PPM1D, PPM1F, PPME1, PPP1R37, PPP2R5C, PPP4R3B, PPP5C, PPP6R2, PPP6R3, PPRC1, PPT1, PRC1, PRDX6, PREP, PRIM2, PRKAA1, PRKACB, PRKAR1B, PRKCA, PRKCB, PRKCD, PRKD3, PRKDC, PRMT2IP, PRMT7, PRORP, PRPF18, PRPF31, PRPF40A, PRPF6, PRPF8, PRPS2, PRR13, PRRC2C, PRTFDC1, PRTG, PSAP, PSEN1, PSIP1, PSMA2, PSMB4, PSMB6, PSMC2, PSMC3, PSMC4, PSMC5, PSMD3, PSMD8, PSME4, PSMF1, PSMG2, PSPC1, PTAFR, PTBP1, PTDSS1, PTER, PTGFRN, PTK2, PTP4A1, PTPN14, PTPN4, PTPRA, PTPRK, PTPRM, PUF60, PUM1, PUM3, PUS1, PWP1, PWP2, PYGL, QRSL1, R3HDM1, RAB10, RAB11A, RAB11FIP1, RAB12, RAB15, RAB31, RAB32, RAB3GAP1, RAB3GAP2, RABEP1, RABEP2, RABGAP1, RABL3, RABL6, RACK1, RAD50, RAD54L, RAD54L2, RADIL, RAI1, RALA, RALGAPB, RALY, RANBP10, RAP1B, RAP2A, RARS1, RBBP6, RBBP7, RBCK1, RBFOX1, RBL1, RBM15, RBM25, RBM28, RBM3, RBM33, RBM41, RBM47, RBM4B, RBM6, RBMX, RC3H2, RCC2, RERE, RERG, RFC2, RFC5, RFWD3, RGS12, RGS17, RGS2, RHOA, RHOBTB1, RHOBTB3, RHOQ, RHOU, RHPN2, RIBC2, RIC8A, RICTOR, RILPL1, RIMKLB, RMDN1, RND3, RNF111, RNF123, RNF14, RNF169, RNF216, RNF220, RNGTT, RNPEP, ROR1, RPA3, RPAP1, RPAP2, RPAP3, RPF2, RPGRIP1L, RPIA, RPL18A, RPL22, RPL24, RPL27, RPL28, RPL35, RPL35A, RPL38, RPL5, RPL7, RPL8, RPLP1, RPRD2, RPS12, RPS13, RPS16, RPS18, RPS19, RPS2, RPS27, RPS27A, RPS4X, RPS5, RPS6, RPS6KA3, RPS6KB1, RPS8, RPSA2, RPTOR, RPUSD2, RPUSD3, RREB1, RRM1, RRM2, RRN3, RSF1, RSPO3, RSRC1, RSU1, RTCA, RTF1, RTN4, RUFY1, RUNX1, RUVBL1, RUVBL2, RYK, S100A6, SAAL1, SACK1D, SAFB2, SAMD4A, SAMD4B, SAMHD1, SAMM50, SAP130, SAR1A, SARS2, SAV1, SCAF11, SCAF8, SCOC, SCP2, SCYL1, SCYL2, SDC1, SDCBP, SDCCAG8, SDHA, SDHAF4, SEC11C, SEC13, SEC23A, SEC24A, SEC24B, SEC24C, SEC31A, SEL1L3, SEMA4B, SENP5, SENP6, SEPTIN1, SEPTIN7, SEPTIN9, SERBP1, SERP1, SERPINI1, SESN1, SETBP1, SETD5, SETDB1, SEZ6L2, SF1, SF3B1, SF3B2, SF3B3, SFI1, SFT2D2, SGK1, SGMS1, SGTA, SH2D4A, SH3BGRL, SH3KBP1, SH3RF1, SHKBP1, SHPRH, SHROOM3, SHTN1, SIK3, SIN3B, SIPA1L2, SIPA1L3, SIRT4, SKA2, SKI, SKIC3, SKIL, SKP1, SLC12A4, SLC22A5, SLC25A19, SLC25A23, SLC25A3, SLC25A33, SLC25A37, SLC27A2, SLC2A1, SLC30A5, SLC30A9, SLC35F2, SLC37A3, SLC38A10, SLC38A12, SLC39A11, SLC39A9, SLC45A1, SLC4A7, SLC5A11, SLC60A1, SLC6A17, SLC7A11, SLC7A6OS, SLF1, SLK, SLMAP, SLTM, SMAD2, SMARCA1, SMARCA2, SMARCA5, SMARCAL1, SMARCC1, SMC1A, SMC2, SMC3, SMC6, SMCHD1, SMG1, SMG6, SMNDC1, SMO, SMS, SMURF1, SMYD4, SNAI3, SND1, SNRNP200, SNRPD3, SNRPE, SNTB2, SNU13, SNX1, SNX14, SNX2, SNX21, SNX5, SNX6, SOCS6, SOD1, SOX6, SP1, SPACA9, SPAG1, SPAG5, SPAG7, SPAG9, SPATA13, SPECC1, SPG21, SPINDOC, SPIRE2, SPOUT1, SPPL2A, SPRED2, SPTLC1, SQSTM1, SRBD1, SRC, SRD5A3, SRGAP1, SRP19, SRP54, SRPX, SRRM2, SRRM3, SRSF10, SRSF5, SSB, SSH2, SSR3, SSRP1, ST3GAL2, ST3GAL4, STAG1, STAG2, STARD3NL, STAT1, STAT2, STAT3, STK38, STK39, STMN1, STX6, SUFU, SUGT1, SUN1, SUPT16H, SUPT6H, SUSD6, SUZ12, SYCE1L, SYMPK, SYNE1, SYNE2, SYNJ2, SYTL2, TACC1, TACC2, TADA2B, TAF15, TAF1B, TAGLN2, TANC1, TANGO6, TAOK1, TAOK3, TBC1D1, TBC1D14, TBC1D17, TBC1D31, TBC1D4, TBC1D5, TBC1D9B, TBCD, TBP, TCEA3, TCF25, TCF3, TCF7L2, TCOF1, TDRD3, TERF2, TFDP2, TFE3, TFIP11, TFRC, TGFB3, TGFBI, THRA, THRAP3, THRB, THSD4, THSD7A, TIMELESS, TJP1, TKT, TLE1, TLE6, TLK1, TLN1, TM4SF4, TM9SF1, TMED10, TMED2, TMEM126B, TMEM181, TMEM209, TMEM243, TMEM245, TMEM267, TMEM41B, TMEM68, TMEM87A, TMF1, TMOD3, TMPO, TMSB10, TMX4, TNFAIP8, TNIP1, TNKS, TNKS2, TNPO1, TNRC18, TNRC6B, TNRC6C, TNS3, TNS4, TOLLIP, TOM1L2, TOMM70, TOP1, TOP2A, TOP2B, TOR1A, TOX4, TP53BP2, TPM4, TPP1, TPT1, TPX2, TRA2A, TRA2B, TRAK2, TRANK1, TRAP1, TRAPPC10, TRAPPC12, TRAPPC13, TRAPPC6B, TRAPPC9, TRIM11, TRIM13, TRIM25, TRIM26, TRIM4, TRIM5, TRIM7, TRIM9, TRIO, TRIOBP, TRIP11, TRIP12, TROAP, TRPM3, TRUB1, TSC1, TSC2, TSG101, TSHZ2, TSLIG1, TTC17, TTC27, TTC28, TTC3, TTC7A, TTC9, TTF2, TTLL5, TUBA1C, TUBB6, TUBGCP5, TULP3, TUT1, TXLNA, TXLNG, TXNDC12, TXNRD1, TXNRD2, U2AF1, U2AF2, U2SURP, UBA1, UBA52, UBAP2, UBAP2L, UBE2B, UBE2D2, UBE2G1, UBE2K, UBE2M, UBE2O, UBE3B, UBE3C, UBE4B, UBN1, UBR2, UBR3, UBXN2A, UBXN7, UCHL3, UFL1, UIMC1, ULK2, UNC13B, UNG, UNKL, UPF2, UQCRC1, UQCRC2, UQCRH, URB1, URB2, USB1, USP13, USP14, USP20, USP22, USP28, USP34, USP36, USP37, USP4, USP46, USP49, USP5, USP7, USP8, USP9X, UTP11, UTP14A, UTP20, VAC14, VANGL1, VCL, VCP, VCPIP1, VDAC3, VDR, VGLL4, VIM, VKORC1L1, VPS13A, VPS13C, VPS13D, VPS33A, VPS35L, VPS37A, VPS4A, VPS4B, VPS52, VPS53, VPS8, VRK2, VSIG10, VTA1, VWA8, WARS2, WASHC4, WBP11, WDFY1, WDHD1, WDR25, WDR26, WDR3, WDR4, WDR59, WDR7, WDR70, WIPF2, WIPI2, WNK1, WNK2, WRAP73, WRN, WWP2, WWTR1, XPNPEP3, XPO1, XPO5, XRCC5, XRCC6, XRN2, XYLB, YARS1, YBX1, YBX3, YME1L1, YTHDC1, YWHAH, YWHAQ, ZBTB38, ZBTB5, ZC3H11A, ZC3H14, ZC3H15, ZC3H18, ZC3H3, ZC3H8, ZC3HAV1, ZC3HC1, ZCCHC2, ZDHHC6, ZER1, ZFAND2A, ZFAND5, ZFHX3, ZFHX4, ZFP14, ZFPL1, ZMYM2, ZMYND8, ZNF12, ZNF226, ZNF254, ZNF329, ZNF331, ZNF384, ZNF480, ZNF521, ZNF527, ZNF605, ZNF609, ZNF622, ZNF644, ZNF652, ZNF717, ZNF780A, ZNF827, ZNFX1, ZNG1A, ZSCAN2, ZSWIM6, ZW10, ZZZ3

Column: 13059_2025_3829_MOESM2_ESM.xlsx-Table_S5-gene
Genes (2010): AARS1, ABCA3, ABCC1, ABCC2, ABCC3, ABCD3, ABCF1, ABL1, ABL2, ABTB2, ABTB3, ACACA, ACADM, ACAT1, ACBD5, ACIN1, ACLY, ACSS2, ACTL6A, ACTN1, ACTN4, ACVR1B, ADAM17, ADAMTS15, ADAR, ADGRE5, ADH5, ADIPOR2, ADK, ADPRHL1, ADRM1, AEBP2, AFF1, AFG2A, AFTPH, AGAP1, AGAP3, AGFG1, AGK, AGPAT3, AGPAT5, AGPS, AHCTF1, AHNAK, AHSA1, AIG1, AK4, AKAP10, AKAP12, AKAP13, AKAP8, AKAP9, AKR1B10, AKR1C1, AKR1C2, AKR1C3, ALDH18A1, ALDH1A1, ALDH3A1, ALDH3B1, ALG13, ALG9, ALKBH1, ALKBH3, AMBRA1, AMMECR1, ANAPC11, ANK2, ANK3, ANKEF1, ANKH, ANKLE2, ANKMY1, ANKRD11, ANKRD17, ANKRD28, ANKRD29, ANKRD33B, ANKRD52, ANKS1A, ANLN, ANO10, ANP32B, ANXA1, ANXA11, ANXA2, ANXA4, ANXA5, AOPEP, AP1B1, AP1G1, AP1M2, AP2A1, AP2B1, AP3B1, AP3B2, AP3M2, APBA2, APBB1IP, APH1B, APMAP, APP, AQP11, AQR, ARAF, AREG, ARF3, ARFGEF1, ARFGEF2, ARHGAP11A, ARHGAP21, ARHGAP26, ARHGAP5, ARHGEF1, ARHGEF10, ARHGEF12, ARHGEF28, ARHGEF40, ARID1B, ARID2, ARID4A, ARID4B, ARIH1, ARIH2, ARL6IP1, ARMC1, ARMC9, ARNT, ARPC2, ARSB, ARSL, ASAH1, ASAP1, ASAP2, ASB9, ASCC3, ASH1L, ASPH, ASS1, ASTN2, ASXL1, ASXL2, ATAD1, ATAD3A, ATAD3C, ATAT1, ATF1, ATF3, ATF5, ATF7, ATG10, ATG13, ATG14, ATG4B, ATG7, ATL3, ATMIN, ATOX1, ATP1A1, ATP2A2, ATP2B1, ATP2B4, ATP2C1, ATP5F1A, ATP5F1C, ATP5PF, ATP6V0E1, ATP6V1D, ATP6V1G1, ATP9A, ATP9B, ATPAF2, ATRN, ATRX, ATXN1, ATXN10, ATXN2L, AVEN, AZIN1, B3GLCT, B4GALT1, B4GALT2, B4GALT4, B4GALT6, B9D2, BABAM2, BACE1, BACE2, BACH2, BAIAP2L1, BANP, BAZ1A, BAZ1B, BAZ2B, BBIP1, BBS9, BCAP31, BCAR1, BCAS3, BCAT2, BCL6, BCL7A, BCO1, BCO2, BDKRB2, BDP1, BFAR, BHLHE40, BICC1, BICD1, BICRAL, BID, BIRC2, BIRC6, BLTP2, BLTP3B, BLVRA, BLVRB, BMPR2, BMS1, BNIP1, BOD1L1, BORA, BPGM, BPTF, BRAP, BRD2, BRD4, BRIX1, BRWD1, BTBD2, BTBD7, BTF3, BTN3A2, C10orf90, C12orf76, C14orf119, C19orf33, C19orf53, C1QBP, C1orf159, C2CD2, C2CD3, C5, C6orf132, C9orf85, CA12, CAB39L, CACNA1A, CACNA2D1, CACNB4, CACYBP, CADM1, CADM2, CALCOCO2, CALD1, CALM3, CAMK2D, CAMSAP1, CAMSAP2, CAMTA1, CANX, CAP1, CAPN15, CAPN2, CAPRIN1, CAPZB, CARHSP1, CARMIL1, CASK, CASP6, CAST, CAVIN1, CBFB, CBX2, CBX5, CCBE1, CCDC47, CCDC57, CCDC6, CCDC88A, CCDC88C, CCDC91, CCDC97, CCNA2, CCNB1, CCNB2, CCND1, CCND3, CCNF, CCNI, CCNK, CCNY, CCP110, CCSER2, CCT2, CCT4, CCT5, CCT6A, CCZ1B, CD82, CDC123, CDC23, CDC42BPB, CDC42SE2, CDC73, CDCA2, CDCA7, CDH1, CDIN1, CDK11B, CDK12, CDK13, CDK7, CDKAL1, CDKN3, CDS2, CEACAM1, CEBPZ, CELF1, CELF4, CELSR1, CEMIP, CEMIP2, CENPC, CENPE, CENPF, CENPK, CENPP, CENPQ, CEP120, CEP131, CEP250, CEP70, CEP76, CEP89, CEP97, CFDP1, CFH, CFLAR, CHAMP1, CHCHD2, CHCHD3, CHCHD5, CHD2, CHD6, CHD9, CHEK1, CHMP4A, CHORDC1, CHST11, CHSY1, CIAPIN1, CIZ1, CKAP5, CKS2, CLASP1, CLASP2, CLCN7, CLEC16A, CLIC4, CLINT1, CLMP, CLPB, CLPTM1L, CLSPN, CLSTN1, CLSTN3, CLTC, CLTCL1, CMIP, CMTM8, CMTR2, CNDP2, CNIH4, CNKSR2, CNNM2, CNOT6, CNOT7, CNP, CNTNAP2, COG3, COG4, COG7, COL4A3, COMMD1, COP1, COPA, COPB1, COPE, COPG2, COPS3, COPS6, COQ4, COX11, COX14, COX6B1, COX7C, COXFA4, CPE, CPLX2, CPN1, CPNE8, CPPED1, CPSF2, CPT1A, CRACDL, CRADD, CRBN, CREB5, CREBBP, CREBL2, CRTC3, CRYBG2, CRYZ, CS, CSDE1, CSGALNACT2, CSNK1A1, CSNK1G1, CSPP1, CSTF3, CTBP2, CTNNAL1, CTNNB1, CTNNBIP1, CTPS2, CTR9, CTSL, CTSV, CTSZ, CTTN, CUL1, CUL2, CUL4A, CUTC, CUX1, CWF19L1, CWF19L2, CYFIP1, CYP20A1, CYP24A1, CYRIB, DAAM1, DAG1, DARS1, DCDC2, DCUN1D4, DDB1, DDT, DDX1, DDX11, DDX18, DDX21, DDX27, DDX31, DDX42, DDX50, DEF8, DELE1, DENND1A, DENND5A, DENND5B, DGKG, DHFR2, DHRS4L2, DHRS7, DHX16, DHX29, DHX30, DHX34, DHX38, DHX57, DIAPH2, DIAPH3, DIDO1, DIO2, DIP2B, DIP2C, DIS3L, DISP1, DLGAP5, DMPK, DNAAF9, DNAJA2, DNAJC13, DNAJC8, DNAL1, DNM1, DNM2, DNMBP, DNMT1, DOCK1, DOCK4, DOCK5, DOCK7, DOCK9, DOK4, DOP1B, DPF2, DPP3, DPP6, DPP8, DPP9, DPY19L1, DPYSL2, DRAM1, DRAP1, DRC3, DROSHA, DSG2, DTNB, DTX4, DUSP1, DUSP4, DYNC1H1, DYNC1I2, DYNC1LI2, DYNC2LI1, DYNLL1, EAPP, ECE1, ECHDC2, ECPAS, EDARADD, EDC3, EEA1, EEF1AKMT1, EEF1D, EEF2, EEFSEC, EFR3A, EHBP1, EHD1, EHD3, EHMT1, EHMT2, EIF1, EIF2A, EIF2AK1, EIF2B2, EIF2B3, EIF2B5, EIF2S3, EIF3B, EIF3D, EIF3E, EIF3G, EIF3H, EIF3J, EIF3K, EIF3L, EIF4B, EIF4ENIF1, EIF4G1, EIF4G2, EIF4G3, EIF5B, EIPR1, ELF2, ELK3, ELOVL2, ELOVL5, ELOVL6, ELOVL7, ELP1, ELP5, ELP6, EMG1, ENAH, ENO1, ENSA, ENTPD6, EP300, EP400, EPB41L1, EPC1, EPHX1, EPHX2, EPN1, EPS15, ERBIN, ERCC1, ERCC6L2, ERCC8, ERLEC1, ERLIN2, ERMP1, ERO1A, ESR1, ETFA, ETV5, ETV6, EVI5, EWSR1, EXOC1, EXOC4, EXOC6, EXT2, EZH2, EZR, F2R, FA2H, FADS2, FADS3, FAF1, FAM107A, FAM107B, FAM117B, FAM133A, FAM13A, FAM13B, FAM149A, FAM162A, FAM168A, FAM222B, FAM229B, FAM76A, FAM81A, FAN1, FANCA, FANCI, FARP2, FBL, FBRS, FBXL17, FBXL2, FBXO21, FBXO42, FBXW11, FBXW8, FCF1, FDFT1, FDPS, FDX2, FERMT1, FGFR1, FGGY, FH, FIBCD1, FIGN, FIP1L1, FIRRM, FKBP3, FKBP4, FKBP8, FLNA, FLNB, FMNL2, FNBP1, FNDC3B, FOCAD, FOXJ3, FOXK1, FOXN3, FOXO1, FOXP1, FRG1, FRMD4A, FRMD6, FRY, FSD2, FTO, FXR1, FYB1, GABARAP, GABBR2, GABRB1, GALNS, GALNT1, GALNT2, GALNT7, GANC, GAR1, GAREM1, GART, GAS2L1, GAS2L3, GATAD2A, GBF1, GCLC, GCN1, GCNT2, GFUS, GGCX, GGT1, GLA, GLB1, GLMN, GLOD4, GLYR1, GMDS, GMPS, GNAI3, GNAL, GNB1, GNG12, GNG4, GNL3L, GNPNAT1, GNS, GOLGA1, GOLGA2, GOLGA3, GOLGA4, GOLM1, GON7, GPATCH1, GPATCH8, GPC6, GPHN, GPI, GPRC5A, GRHPR, GRK3, GRSF1, GSDME, GSN, GSPT1, GSTCD, GTF2A2, GTF2F1, GTF2F2, GTF2H3, GTF3A, GTSE1, H2AZ2, HACD3, HADHB, HAPSTR1, HARS1, HAUS6, HDAC6, HDAC9, HDGFL3, HDHD5, HDLBP, HEATR1, HEATR5A, HEATR5B, HECTD4, HECW1, HERC2, HERC3, HERC4, HERC6, HEXA, HEXB, HEXD, HGSNAT, HIBADH, HIF1A, HIP1, HIP1R, HIPK2, HJURP, HK1, HLTF, HM13, HMBS, HMGCS1, HMGN5, HMMR, HNF4A, HNRNPA3, HNRNPH1, HNRNPK, HNRNPLL, HNRNPUL1, HOMER1, HOMEZ, HOOK3, HP1BP3, HPF1, HPS1, HPS3, HS2ST1, HSD17B12, HSD17B4, HSF1, HSP90AA1, HSP90AB1, HSP90B1, HSPA4, HSPA4L, HSPA5, HSPA8, HSPA9, HSPB1, HSPD1, HSPH1, HTT, HUWE1, HYKK, HYOU1, IARS2, ICA1L, ICE1, IFNGR2, IFT122, IFT140, IFT22, IFT38, IFT56, IFT74, IFT80, IGF2BP1, IGF2BP3, IGHMBP2, IGSF3, IKBIP, IL18, IL1R1, ILF2, IMMT, IMPDH2, ING5, INPP5B, INTS4, IP6K2, IPO5, IPO7, IPO9, IQCB1, IQGAP1, IQSEC2, IRAK2, IREB2, ITCH, ITFG2, ITGA6, ITGB4, ITGB5, ITM2B, ITPKC, ITPR2, IVD, JMJD1C, KANK1, KANK2, KARS1, KAT6B, KATNAL1, KATNBL1, KBTBD11, KCNJ14, KCNQ5, KCTD15, KDELR2, KDM3B, KDM4A, KDM4C, KDM5B, KDM5C, KGD4, KHDC4, KHDRBS1, KIAA0586, KIAA1217, KIF11, KIF13A, KIF16B, KIF20B, KIF21A, KIF2C, KIF3B, KIF4A, KIF5B, KIFBP, KIFC1, KIFC3, KLHDC10, KLHDC4, KLHL18, KLHL20, KLHL4, KMT2C, KMT2D, KMT5B, KPNA6, KPNB1, KRABD4, KRT7, KRT81, KSR2, KYNU, LACTB, LACTB2, LAMB1, LAMC1, LAMTOR4, LARGE1, LARP1, LARP4, LARP4B, LARS1, LAS1L, LDHB, LGALS1, LGMN, LGR4, LHFPL2, LIMA1, LIMCH1, LIMK2, LIMS1, LIN7B, LLGL2, LLPH, LMBRD1, LMNB1, LMNB2, LMO4, LMO7, LMTK3, LNPEP, LPGAT1, LPP, LRBA, LRP1, LRP5, LRPPRC, LRRC37A2, LRRC41, LRRC49, LRRC8B, LRRFIP1, LRRFIP2, LRRK2, LRSAM1, LSG1, LSM12, LSM7, LTBP1, LUC7L, LYAR, LYN, LZIC, MACF1, MADD, MAGI1, MAGI2, MAGT1, MAN1C1, MANBA, MAP1LC3B2, MAP2K1, MAP2K4, MAP2K5, MAP2K6, MAP3K15, MAP3K20, MAP3K3, MAP4, MAP4K4, MAP7, MAPK1IP1L, MAPK6, MAPK8, MAPK8IP3, MAPKAPK3, MAPT, MARK4, MAST2, MAST3, MASTL, MATR3, MBNL1, MBNL2, MCM6, MCM9, MCUB, MDGA2, MDN1, ME1, MECP2, MED27, MEGF9, MESD, METAP2, METTL14, METTL3, METTL8, METTL9, MFHAS1, MGAT1, MGAT5, MGMT, MICAL2, MICALL2, MICU2, MID1, MIF, MIGA1, MINDY2, MIPEP, MITD1, MKLN1, MMP17, MOB3A, MON2, MORC4, MOSMO, MPHOSPH6, MPHOSPH8, MPI, MPRIP, MPZL1, MRNIP, MRPL2, MRPL3, MRPL45, MRPL46, MRPL52, MRPS21, MRPS28, MRTFA, MRTFB, MSH2, MSH3, MSL1, MSRB3, MTCH2, MTDH, MTHFD1, MTHFD1L, MTIF3, MTMR1, MTMR3, MTRES1, MTREX, MTUS1, MVB12A, MVB12B, MXI1, MYBBP1A, MYBL1, MYCBP2, MYLK, MYO10, MYO1B, MYO1D, MYO1E, MYO5B, MYO9A, MYOF, MZF1, N4BP1, NAA10, NAA20, NAA25, NACC2, NADSYN1, NANS, NAPEPLD, NARS1, NASP, NAT10, NBDY, NBPF1, NBR1, NCALD, NCAM1, NCAPH, NCBP3, NCK2, NCOA2, NCOA3, NCOA5, NCOA7, NCOR1, NDC80, NDFIP1, NDST2, NDUFA10, NDUFB1, NDUFB10, NDUFB6, NDUFB7, NDUFB8, NDUFS8, NEDD4L, NEK1, NEK9, NELFB, NEMF, NEO1, NF2, NFATC2IP, NFATC3, NFKB1, NFRKB, NGEF, NHEJ1, NHLRC2, NHP2, NHSL3, NIBAN1, NIF3L1, NIFK, NIN, NIT1, NKAIN3, NLK, NLRP2, NMNAT1, NMRAL1, NMRK1, NMT1, NOAZFP, NOC2L, NOC3L, NOL11, NOL4L, NOL9, NOLC1, NOTCH2, NPAS1, NPAS2, NPAS3, NPEPPS, NPTN, NQO1, NR1H3, NRCAM, NREP, NRF1, NRG2, NRIP1, NRP2, NRSN2, NSD1, NSD3, NSMAF, NSMCE2, NSMCE4A, NUB1, NUCB1, NUCKS1, NUCLEOLIN, NUDCD1, NUDT2, NUP107, NUP160, NUP205, NUP214, NUP85, NUP93, NUP98, NUSAP1, NVL, OAS3, OFD1, OGDH, OGG1, OPA1, OPHN1, ORC3, OS9, OSBPL10, OSBPL2, OSBPL8, OSGEP, OSGIN2, OSTF1, OTUD5, OTUD6B, P3H1, PAAF1, PACS1, PACS2, PACSIN2, PAICS, PALS1, PAN2, PAN3, PAPOLA, PAPSS1, PAPSS2, PAQR5, PARD3, PARK7, PARN, PARP16, PARP4, PATJ, PBRM1, PBX1, PCBD2, PCBP2, PCCA, PCDH9, PCGF5, PCIF1, PCM1, PCNX2, PDCD5, PDE3A, PDE4B, PDE4D, PDE7A, PDE7B, PDE8A, PDIA3, PDIA6, PDLIM5, PDS5A, PDS5B, PEMT, PER3, PES1, PEX11A, PEX14, PEX6, PFDN5, PFKL, PFKP, PGD, PGK1, PGM1, PGM2L1, PHACTR2, PHB2, PHF20, PHF21A, PHGDH, PHIP, PHKA2, PHKB, PHLDB2, PHLDB3, PHLPP1, PHRF1, PHTF2, PI4K2B, PIAS1, PICALM, PIF1, PIGF, PIGN, PIGU, PIK3CB, PINX1, PIP4K2A, PITPNA, PKM, PKP2, PLA2G4A, PLCE1, PLCG2, PLD1, PLEC, PLEKHA5, PLEKHA6, PLEKHA7, PLEKHM3, PLIN3, PLK1, PLK4, PLOD1, PLS1, PLS3, PML, PMM2, PMPCB, PNKD, PNKP, PNN, PNPT1, POGZ, POLA1, POLA2, POLE4, POLG2, POLK, POLR1B, POLR1E, POLR2A, POLR2I, POLR3C, POM121C, POMP, POP1, POR, POTEF, POU2F2, PPA1, PPA2, PPFIBP1, PPIA, PPIB, PPID, PPIL2, PPIL4, PPIP5K1, PPP1R37, PPP1R7, PPP1R9A, PPP2CB, PPP2R5C, PPP3CA, PPP3CB, PPP4R3A, PPP4R3B, PPP5C, PPP6R3, PRC1, PRDM11, PRDM2, PRDM4, PRDX4, PREP, PRIM2, PRKCA, PRKCB, PRKCD, PRKCE, PRKD3, PRKRA, PRMT2, PRMT7, PRORP, PRP4K, PRPF18, PRPF40A, PRPF6, PRPF8, PRPS2, PRPSAP1, PRPSAP2, PRR12, PRR13, PRRC2C, PRSS23, PRTFDC1, PSAP, PSMA1, PSMA2, PSMA7, PSMB4, PSMC2, PSMC4, PSMC5, PSMD11, PSMD12, PSMD14, PSMD3, PSMD7, PSMD8, PSME4, PSMF1, PTBP1, PTCHD1, PTDSS1, PTER, PTGFRN, PTK2, PTPDC1, PTPN12, PTPN14, PTPN4, PTPRA, PTPRJ, PTPRM, PUDP, PUF60, PUM2, PUM3, PUS7, PWP1, PWP2, PXMP2, PXYLP1, PYGL, PYM1, QTGAL, QTMAN, QTRT2, R3HDM1, RAB12, RAB15, RAB27B, RAB31, RAB32, RAB3GAP1, RAB6A, RAB8B, RABEP1, RABEP2, RABGAP1, RABGAP1L, RABGEF1, RABL3, RABL6, RACGAP1, RACK1, RAD23B, RAD50, RAD54L2, RADIL, RAI14, RALGAPA2, RALGDS, RALGPS2, RALY, RANBP10, RANBP9, RAP1B, RAPGEFL1, RARS1, RASA3, RASAL2, RB1CC1, RBCK1, RBFOX1, RBFOX2, RBIS, RBM20, RBM25, RBM28, RBM33, RBM42, RBMS1, RBPMS, RC3H2, RCAN3, RCOR3, RERE, RFC2, RFC5, RFX7, RGL1, RGS10, RGS17, RGS2, RGS3, RHBDF2, RHOA, RHOBTB1, RHOBTB3, RHOF, RHOQ, RHOU, RHPN2, RICTOR, RIGI, RILPL1, RIMKLB, RIOK2, RIPK1, RNF10, RNF111, RNF157, RNF213, RNF216, RNF220, RNGTT, ROBO1, ROCK1, ROCK2, RPA1, RPA3, RPAP2, RPAP3, RPF2, RPGRIP1L, RPIA, RPL12, RPL13, RPL24, RPL26L1, RPL27, RPL3, RPL31, RPL34, RPL35, RPL35A, RPL36AL, RPL38, RPL4, RPL5, RPLP0, RPLP1, RPLP2, RPRD1A, RPRD2, RPS11, RPS13, RPS14, RPS18, RPS19, RPS21, RPS23, RPS27, RPS4X, RPS5, RPS6, RPS6KA3, RPS8, RPS9, RPSA, RPTOR, RPUSD3, RRM1, RRN3, RRP12, RSF1, RSPO3, RSRC1, RSU1, RTCA, RTN4, RUFY1, RUNDC1, RUVBL1, RUVBL2, RXYLT1, RYK, S100A10, S100A6, SAAL1, SACK1D, SAFB2, SAMD4A, SAMM50, SAP130, SAR1A, SAR1B, SARS2, SASH1, SBF2, SBNO1, SCAF11, SCAMP4, SCARB1, SCARB2, SCFD1, SCFD2, SCMH1, SDAD1, SDCBP, SDCCAG8, SEC23A, SEC24A, SEC24B, SEC24C, SEC31A, SEC61B, SEC62, SEC63, SELENOO, SEMA4B, SENP2, SEPTIN1, SEPTIN7, SEPTIN9, SERPINI1, SETBP1, SETD1A, SETD2, SETD5, SETDB1, SF3B1, SF3B3, SF3B6, SFI1, SFXN5, SGF29, SGK1, SGO2, SH2D4A, SH3BGRL, SH3BP5, SH3D19, SH3KBP1, SH3RF1, SHLD1, SHPRH, SHROOM3, SHTN1, SIK1, SIK3, SIL1, SIN3B, SIPA1L1, SIPA1L3, SIRT5, SKA2, SKI, SKIC3, SKIL, SKP1, SLC16A1, SLC1A5, SLC22A5, SLC25A19, SLC25A23, SLC25A33, SLC25A37, SLC25A5, SLC25A6, SLC27A2, SLC2A1, SLC30A5, SLC30A9, SLC38A10, SLC39A10, SLC39A11, SLC43A2, SLC44A2, SLC4A1AP, SLC4A7, SLC5A11, SLC6A17, SLC7A11, SLC9D1, SLCO1B3, SLK, SLMAP, SLX4IP, SMAD2, SMARCA1, SMARCA2, SMARCA5, SMARCAL1, SMARCC1, SMC1A, SMC2, SMC3, SMC4, SMC5, SMC6, SMCHD1, SMG1, SMG6, SMG8, SMNDC1, SMURF1, SMYD3, SNAP29, SND1, SNRNP200, SNRPB, SNRPD3, SNTB2, SNW1, SNX1, SNX14, SNX2, SNX29, SNX30, SNX5, SNX6, SNX8, SORL1, SP3, SPAG1, SPAG5, SPAG7, SPAG9, SPATA17, SPATS2L, SPDL1, SPINT2, SPNS2, SPPL2A, SPRED2, SQSTM1, SRC, SRCAP, SRD5A3, SRGAP1, SRGAP2, SRP19, SRP54, SRRM2, SRSF10, SSB, SSBP3, SSH1, SSH2, SSU72, ST3GAL2, ST3GAL4, STAG1, STAG2, STAT1, STAT2, STAU1, STIP1, STRAP, STX3, STX4, STXBP4, SUCO, SUGT1, SUMF2, SUN1, SUPT16H, SUPT3H, SUPV3L1, SURF4, SUZ12, SYCE1L, SYMPK, SYNE2, SYNJ2, SYTL2, TACC1, TACC2, TACC3, TADA2B, TAF1, TAF15, TAF1B, TAF2, TAF8, TANC1, TANGO6, TANK, TAOK1, TAOK3, TASOR, TASP1, TBC1D14, TBC1D16, TBC1D5, TBCB, TBCD, TBL1X, TCAIM, TCEA3, TCF25, TCF7L2, TCOF1, TCP1, TDG, TEAD1, TENM3, TET3, TFEC, TFIP11, TFRC, TGFBI, TGFBR2, TGM2, THEM4, THRAP3, THSD4, THSD7A, TIA1, TICRR, TIPRL, TJP1, TJP2, TKT, TLCD3A, TLK1, TLN1, TLN2, TM4SF1, TM4SF4, TM7SF3, TM9SF1, TM9SF2, TM9SF3, TMBIM6, TMED10, TMED2, TMEM147, TMEM18, TMEM181, TMEM209, TMEM243, TMEM245, TMEM267, TMEM41B, TMPO, TMSB10, TMTC2, TNC, TNKS, TNPO1, TNRC6B, TNS1, TNS3, TNS4, TOMM7, TOMM70, TOP1, TOP2A, TOP2B, TOPBP1, TOX4, TP53, TP53BP2, TPCN2, TPP1, TPT1, TPX2, TRA2A, TRA2B, TRAK2, TRAP1, TRAPPC10, TRAPPC12, TRAPPC13, TRAPPC6B, TRAPPC9, TRERF1, TRIM13, TRIM26, TRIM27, TRIM4, TRIM5, TRIM7, TRIM9, TRIO, TRIP12, TRMT1, TRMT1L, TROAP, TSC1, TSC2, TSG101, TSHZ2, TSLIG1, TSLIG3B, TTC17, TTC3, TTC7A, TTC7B, TTC9, TTLL5, TUBA4B, TUBG2, TUSC3, TUT7, TWSG1, TXLNA, TXNDC12, TXNRD1, TXNRD2, TYMS, TYW1, U2AF2, UBA2, UBA3, UBAC1, UBAP2L, UBE2B, UBE2D2, UBE2D3, UBE2K, UBE2O, UBE2Q2, UBE2Z, UBE3C, UBE4B, UBN1, UBR2, UBR4, UBR5, UBTD1, UBXN2A, UBXN4, UBXN7, UBXN8, UCHL1, UCHL3, UCK2, UFD1, UGGT2, UNC13B, UNG, UNKL, UPF2, UQCC5, UQCR11, UQCRC2, UQCRH, UQCRQ, URB1, URB2, UROS, USP13, USP15, USP20, USP22, USP32, USP34, USP37, USP39, USP4, USP40, USP42, USP46, USP6NL, USP7, USP8, UTP14A, VANGL1, VCP, VCPIP1, VGLL4, VIM, VKORC1L1, VPS13A, VPS13C, VPS13D, VPS26C, VPS33B, VPS35L, VPS4B, VPS52, VPS53, VRK1, VRK2, VRK3, VSIG10, VSIG10L, VTA1, VTI1A, VWA8, WAC, WAPL, WASHC2C, WDFY3, WDR25, WDR35, WDR43, WDR45B, WDR48, WDR7, WDR70, WDR76, WIPF1, WIPF2, WIPI2, WNK1, WNK2, WTAP, WWC1, WWC3, WWOX, WWP1, WWP2, XPO5, XPO6, XPOT, XRCC4, XRCC5, XRCC6, XRN2, XTBD1, XYLB, YARS1, YBX3, YTHDC1, YTHDF1, YWHAB, YWHAH, YWHAZ, YY1AP1, ZBTB38, ZC3H11A, ZC3H12C, ZC3H15, ZC3H18, ZC3H3, ZC3H7A, ZC3H8, ZC3HAV1, ZC3HC1, ZDHHC2, ZDHHC6, ZEB1, ZFAND2A, ZFAND3, ZFHX3, ZFHX4, ZFP64, ZFR, ZFYVE28, ZFYVE9, ZMYM4, ZMYND11, ZMYND8, ZNF207, ZNF236, ZNF280D, ZNF292, ZNF331, ZNF407, ZNF525, ZNF609, ZNF638, ZNF653, ZNF717, ZNF780A, ZNF823, ZNF827, ZNF839, ZNG1A, ZRANB1, ZRANB3, ZSWIM6, ZW10, ZWILCH, ZZZ3
